Paper: PMC8865640
Source: Rummagene, which extracts columns of genes from supplementary tables. Genes are given as human symbols even where the study used another organism, and not in the table's order.

Column: pbio.3001538.s018.xlsx-gimme_roc_report-Unnamed_1
Caption: Fig 7A, **S7 Table**  Motifs recovered from ATAC-seq analysis.ATAC-seq, assay for transposase accessible chromatin and sequencing.(XLSX)  Click here for additional data file
Genes (143): ARID2, ARID3A, ARID3B, ATF1, ATF2, ATF3, BACH1, BACH2, BARHL1, BATF, BPTF, CDX1, CEBPB, CEBPD, CEBPE, CPEB1, CREB1, CREB5, CREM, CTCF, CTCFL, DBX2, DLX3, DMRT2, E2F1, E4F1, EGR1, EGR3, ELF1, ELF5, ELK1, EP300, ESRRA, ETS1, EVX1, FLI1, FOS, FOSB, FOSL1, FOXA1, FOXA2, FOXB1, FOXC1, FOXD3, FOXF1, FOXI1, FOXJ3, FOXK2, FOXO1, FOXP1, FOXP4, FOXQ1, GATA1, GATA2, GATA3, GFI1, GFI1B, GUCY2D, HEY1, HLF, HLX, HMG20B, HMGA1, HOXA5, HOXA6, HOXA7, HOXB9, HOXD3, HOXD8, IRF4, IRX4, JUN, JUND, KLF1, KLF12, KLF4, KLF5, LCOR, MAF, MAFB, MAFF, MAX, MAZ, MEF2C, MEIS1, MYB, MYC, MYEF2, MZF1, NFATC1, NFE2L1, NFE2L2, NFIC, NKX2-1, NKX2-5, NKX6-2, NR1H4, NR2F6, NRF1, OVOL2, PAX2, PBX3, PMP22, POLR3A, POU3F2, PRDM1, RAD21, RFX1, RFX2, RFX5, RFX7, RXRA, SIN3A, SIX4, SNAI3, SOX10, SP1, SP7, SRY, TAF1, TBP, TBPL2, TBX21, TBX5, TCF7L2, TEAD1, TEAD2, TEF, TFAP4, THAP1, TLX3, UBP1, YY1, ZBTB14, ZBTB7A, ZEB1, ZIC2, ZNF143, ZNF219, ZNF35, ZNF354C, ZNF384, ZNF76

Column: pbio.3001538.s015.xlsx-Sheet1-227_common_elements_in_Castello_et_al_Trendel_et_al_Baltz_et_al_and_Hoefig_et_al
Caption: Fig 4A, **S4 Table**  List of RBP genes identified at the intersection between the different experiments and cell lines shown in Fig 4C.RBP, RNA-binding protein.(XLSX)  Click here for additional data file
Genes (227): AATF, ABCF1, ABT1, ADAR, AKAP8, API5, AQR, ATXN2L, BMS1, BRIX1, BTF3, CAPRIN1, CEBPZ, CELF1, CIRBP, CPSF6, CPSF7, CSDE1, CSTF1, DAZAP1, DCAF13, DDX17, DDX18, DDX21, DDX24, DDX27, DDX3X, DDX47, DDX5, DDX52, DDX54, DDX6, DHX15, DHX30, DHX36, DHX8, DHX9, EBNA1BP2, EDF1, EEF2, EFTUD2, EIF3A, EIF3G, EIF4B, EIF4G1, ELAVL1, EMG1, FAM120A, FASTKD4, FBL, FMR1, FTSJ3, FUBP1, FUBP3, FUS, FXR1, FXR2, G3BP1, G3BP2, GAR1, GNL3, GRSF1, GTPBP4, HDLBP, HNRNPA0, HNRNPA2B1, HNRNPA3, HNRNPAB, HNRNPC, HNRNPD, HNRNPF, HNRNPH1, HNRNPH2, HNRNPH3, HNRNPK, HNRNPL, HNRNPR, HNRNPU, HNRNPUL1, ILF2, ILF3, IMP3, KHDRBS1, KHSRP, LARP1, LARP4, LARP4B, LAS1L, LRPPRC, LSM2, MATR3, MBNL1, MFAP1, MOV10, MPHOSPH10, MRPL1, MRPL13, MRPL3, MRPS23, MSI2, MTDH, MYBBP1A, NAT10, NGDN, NKRF, NOC2L, NOL10, NOP16, NOP2, NOP56, NOP58, NUDT21, NUFIP2, NXF1, PABPC4, PARP1, PATL1, PCBP1, PCBP2, PDAP1, PES1, POLDIP3, POLR2B, PRPF8, PRRC2C, PSPC1, PTBP1, PTCD3, PUF60, PUM1, PUM2, PURA, PURB, PUS7, RALY, RAVER1, RBM10, RBM12B, RBM14, RBM15, RBM15B, RBM19, RBM22, RBM27, RBM28, RBM3, RBM39, RBM4, RBM45, RBM47, RBM6, RBM7, RBMS1, RBMX, REXO4, RPL18A, RPL22, RPL23A, RPL27, RPL29, RPL30, RPL4, RPL5, RPL7, RPL8, RPS10, RPS15, RPS19, RPS2, RPS24, RPS3A, RPS7, RRP1B, RRP8, RSL1D1, SAFB, SAFB2, SARNP, SCAF11, SERBP1, SF1, SF3A1, SF3B1, SF3B2, SF3B4, SFPQ, SLTM, SND1, SNRNP70, SPEN, SRSF3, SSB, STAU2, STRBP, SUGP2, SUPT5H, SUPT6H, SYNCRIP, TAF15, TARDBP, TIA1, TIAL1, TSLIG3A, TUT7, U2AF2, UBAP2L, UPF1, UTP14A, UTP15, UTP18, UTP3, WDR33, XPO5, XRN2, YBX1, YLPM1, YTHDF2, ZC3H11A, ZC3H14, ZC3H4, ZC3H7A, ZC3H7B, ZC3HAV1, ZCCHC3, ZFR, ZNF326, ZNF638

Column: pbio.3001538.s001.xlsx-Figure_4a-Figure_4a_-_Venn_diagram_on_RBPs_found_in_several_studies
Caption: GSE161100. All other relevant data are within the paper and its Supporting Information files **S1 Data**  Excel spreadsheet containing, in separate sheets, the underlying numerical data for Figs 1A, 1B, 1C, 2A, 2B, 2C, 2D, 2E, 3A, 3B, 3C, 3D, 4A, 4C, 4D, 4E, 5B, 5C, 6A, 6B, 7B, 7C, and 7E and S1A, S1B, S1C, S1D, S2C, S3A, S3B, S5B, S5C, S6D, S7A, S7B, S7C, S9A, S9B, S9C, S10B, and S10C Figs.(XLSX)  Click here for additional data file
Genes (520): AATF, ABCF1, ABCF2, ABCF3, ABT1, ADAR, AHNAK, AKAP1, AKAP8, AKAP8L, ALYREF, ANKRD17, ANXA2, API5, AQR, ATXN2L, BMS1, BOP1, BRIX1, BTF3, BTF3L4, BYSL, BZW1, BZW2, CACTIN, CAPRIN1, CASC3, CCAR2, CCDC124, CCDC137, CCDC59, CCDC86, CDK9, CEBPZ, CELF1, CHLSN, CHTOP, CIRBP, CISD1, CKAP4, CLUH, CNBP, CPSF6, CPSF7, CSDE1, CSTF1, CSTF2, CSTF2T, CTR9, DARS1, DAZAP1, DBR1, DCAF13, DDX1, DDX10, DDX17, DDX18, DDX21, DDX24, DDX27, DDX28, DDX31, DDX3X, DDX47, DDX49, DDX5, DDX51, DDX52, DDX54, DDX55, DDX56, DDX6, DHX15, DHX30, DHX36, DHX8, DHX9, DIMT1, DKC1, DNTTIP2, DRG1, DSG2, DSP, EBNA1BP2, EDF1, EEF1D, EEF1G, EEF2, EFTUD2, EIF2A, EIF2AK2, EIF2D, EIF2S2, EIF3A, EIF3C, EIF3D, EIF3G, EIF3J, EIF4A1, EIF4A3, EIF4B, EIF4G1, EIF4G2, EIF4H, EIF5A, ELAVL1, EMG1, EPRS1, ERAL1, ESF1, ETF1, EXOSC10, FAM120A, FARSA, FARSB, FASN, FASTKD2, FASTKD4, FBL, FBLL1, FMR1, FTSJ3, FUBP1, FUBP3, FUS, FXR1, FXR2, FYTTD1, G3BP1, G3BP2, GAR1, GDI2, GNL2, GNL3, GNL3L, GRAMD1C, GRSF1, GTPBP10, GTPBP4, HDLBP, HEATR1, HERC5, HNRNPA0, HNRNPA1, HNRNPA2B1, HNRNPA3, HNRNPAB, HNRNPC, HNRNPD, HNRNPDL, HNRNPF, HNRNPH1, HNRNPH2, HNRNPH3, HNRNPK, HNRNPL, HNRNPLL, HNRNPM, HNRNPR, HNRNPU, HNRNPUL1, HNRNPUL2, HSP90AB1, ILF2, ILF3, IMP3, IMP4, ISG20L2, KHDRBS1, KHSRP, KIF20B, KNOP1, KRR1, KTN1, LARP1, LARP4, LARP4B, LARP7, LAS1L, LLPH, LRPPRC, LRRC47, LRRC59, LSM14A, LSM14B, LSM2, LTV1, LYAR, MANF, MAP4, MAST3, MATR3, MBNL1, MCAT, MEPCE, METTL16, MFAP1, MKI67, MOV10, MPHOSPH10, MRM3, MRPL1, MRPL11, MRPL13, MRPL15, MRPL16, MRPL19, MRPL2, MRPL21, MRPL24, MRPL28, MRPL3, MRPL37, MRPL4, MRPL41, MRPL42, MRPL44, MRPL45, MRPL51, MRPL57, MRPL9, MRPS11, MRPS15, MRPS18A, MRPS21, MRPS23, MRPS27, MRPS30, MRPS31, MRPS34, MRPS5, MRPS7, MRPS9, MSI2, MTDH, MTIF2, MTREX, MYBBP1A, MYH9, NAT10, NGDN, NHP2, NIFK, NKRF, NMD3, NMT1, NOA1, NOC2L, NOC3L, NOC4L, NOL10, NOL11, NOL6, NOL7, NOL8, NOL9, NOM1, NONO, NOP14, NOP16, NOP2, NOP53, NOP56, NOP58, NOP9, NSA2, NSUN2, NSUN5, NUCLEOLIN, NUDT21, NUFIP2, NXF1, PA2G4, PABPC1, PABPC4, PABPN1, PARN, PARP1, PATL1, PCBP1, PCBP2, PDAP1, PDCD11, PDIA3, PEBP1, PES1, PLEC, PNO1, POLDIP3, POLR2A, POLR2B, POP1, PPAN, PPIA, PPIL4, PPP1CB, PPP1R10, PRKDC, PRPF31, PRPF8, PRRC2A, PRRC2C, PSPC1, PTBP1, PTBP2, PTBP3, PTCD1, PTCD3, PUF60, PUM1, PUM2, PUM3, PURA, PURB, PUS7, PWP2, QKI, RACK1, RALY, RARS1, RAVER1, RBFOX2, RBM10, RBM12, RBM12B, RBM14, RBM15, RBM15B, RBM19, RBM22, RBM26, RBM27, RBM28, RBM3, RBM34, RBM39, RBM4, RBM45, RBM47, RBM5, RBM6, RBM7, RBMS1, RBMX, RBMX2, RBMXL1, RCL1, REXO4, RNMT, RPF1, RPF2, RPL10, RPL13, RPL13A, RPL14, RPL17, RPL18A, RPL22, RPL22L1, RPL23, RPL23A, RPL27, RPL29, RPL3, RPL30, RPL31, RPL32, RPL34, RPL36, RPL4, RPL5, RPL6, RPL7, RPL7A, RPL7L1, RPL8, RPP30, RPS10, RPS11, RPS12, RPS13, RPS14, RPS15, RPS16, RPS17, RPS18, RPS19, RPS19BP1, RPS2, RPS20, RPS24, RPS3, RPS3A, RPS4X, RPS5, RPS6, RPS7, RPS8, RPS9, RPSA, RRP1, RRP12, RRP15, RRP1B, RRP36, RRP7A, RRP8, RRS1, RSL1D1, SAFB, SAFB2, SARNP, SCAF11, SDAD1, SEC63, SERBP1, SF1, SF3A1, SF3A3, SF3B1, SF3B2, SF3B4, SFPQ, SLIRP, SLTM, SLX9, SND1, SNRNP70, SNRPA, SNRPB, SNRPG, SNU13, SON, SPATS2L, SPEN, SPOUT1, SRFBP1, SRP68, SRP72, SRPRA, SRSF3, SRSF9, SSB, SSBP1, STAU2, STRAP, STRBP, SUGP2, SUPT5H, SUPT6H, SURF6, SYNCRIP, TACO1, TAF15, TAOK3, TARDBP, TBL2, TBL3, TEX10, TFB1M, TFRC, THRAP3, THUMPD1, TIA1, TIAL1, TMEM214, TP53BP1, TRIM25, TRMT10C, TRMT1L, TRNAU1AP, TRUB2, TSLIG3A, TSLIG3B, TSR1, TUFM, TUT7, U2AF1, U2AF2, UBAP2, UBAP2L, UPF1, URB1, UTP11, UTP14A, UTP15, UTP18, UTP20, UTP25, UTP3, UTP4, UTP6, WDR3, WDR33, WDR36, WDR46, WDR75, XPO5, XRCC5, XRCC6, XRN2, YBX1, YBX3, YLPM1, YTHDF1, YTHDF2, ZC3H11A, ZC3H14, ZC3H15, ZC3H4, ZC3H7A, ZC3H7B, ZC3HAV1, ZCCHC3, ZCCHC8, ZFR, ZNF207, ZNF326, ZNF622, ZNF638

Column: pbio.3001538.s001.xlsx-Figure_4a-Unnamed_1
Genes (621): AATF, ABCF1, ABT1, ACIN1, ADAR, ADARB1, AGO1, AGO2, AKAP1, AKAP8, AKAP8L, ALG13, ALKBH5, ALYREF, ANKHD1, APEX1, API5, APOBEC3B, APOBEC3C, APOBEC3F, AQR, ARL6IP4, ASCC3, ATXN2, ATXN2L, BCLAF1, BMS1, BRIX1, BTF3, BZW1, C11orf68, C2orf15, CAPRIN1, CASC3, CCAR2, CCDC9, CDC5L, CDK11B, CEBPZ, CELF1, CELF2, CHERP, CHTOP, CIRBP, CNBP, CNOT1, CPEB2, CPEB3, CPEB4, CPSF4, CPSF6, CPSF7, CRNKL1, CSDE1, CSNK1E, CSTF1, CSTF2, CSTF2T, CSTF3, DAP3, DAZAP1, DCAF13, DDX1, DDX10, DDX17, DDX18, DDX21, DDX24, DDX27, DDX28, DDX39A, DDX3X, DDX42, DDX46, DDX47, DDX5, DDX50, DDX51, DDX52, DDX54, DDX6, DEK, DHX15, DHX16, DHX30, DHX34, DHX36, DHX38, DHX57, DHX8, DHX9, DIMT1, DUSP11, EBNA1BP2, EDF1, EEF1A1, EEF2, EFTUD2, EIF1, EIF1AX, EIF1B, EIF2S1, EIF2S2, EIF3A, EIF3C, EIF3D, EIF3E, EIF3G, EIF3L, EIF4A1, EIF4A2, EIF4A3, EIF4B, EIF4G1, EIF4G2, EIF4G3, EIF4H, EIF5A, ELAVL1, ELAVL2, EMG1, ESRP2, EWSR1, EZR, FAM120A, FAM120C, FAM133B, FARSA, FASTKD1, FASTKD2, FASTKD4, FASTKD5, FAU, FBL, FBLL1, FIP1L1, FMR1, FTSJ3, FUBP1, FUBP3, FUS, FXR1, FXR2, FYTTD1, G3BP1, G3BP2, GAR1, GIGYF2, GNL3, GRSF1, GRWD1, GSPT2, GTF2F1, GTPBP4, H1-0, H1-10, H1-2, H4C15, HARS2, HDLBP, HEATR1, HELZ, HELZ2, HMGB1, HMGB2, HMGB3, HNRNPA0, HNRNPA1, HNRNPA2B1, HNRNPA3, HNRNPAB, HNRNPC, HNRNPCL1, HNRNPD, HNRNPF, HNRNPH1, HNRNPH2, HNRNPH3, HNRNPK, HNRNPL, HNRNPLL, HNRNPM, HNRNPR, HNRNPU, HNRNPUL1, HNRNPUL2, HSD17B10, HSP90AA1, HSP90AB1, HSPA1A, HSPA8, IBA57, IFIT5, IGF2BP1, IGF2BP2, IGF2BP3, ILF2, ILF3, IMP3, KCTD12, KHDRBS1, KHDRBS3, KHSRP, KRR1, KYAT3, LARP1, LARP1B, LARP4, LARP4B, LAS1L, LBR, LIN28B, LLPH, LRPPRC, LSM1, LSM14A, LSM14B, LSM2, LSM3, LSM4, LSM6, LUC7L2, LUC7L3, MAGOH, MATR3, MAZ, MBNL1, MBNL2, MBNL3, MCAT, MDH2, METTL16, MEX3A, MEX3B, MEX3C, MEX3D, MFAP1, MKRN2, MOV10, MPHOSPH10, MRM3, MRPL1, MRPL11, MRPL13, MRPL14, MRPL15, MRPL2, MRPL20, MRPL22, MRPL27, MRPL3, MRPL4, MRPL40, MRPL41, MRPL45, MRPL54, MRPL9, MRPS11, MRPS21, MRPS24, MRPS26, MRPS28, MRPS31, MRPS35, MRPS5, MRPS7, MRPS9, MRTO4, MSI1, MSI2, MTDH, MTHFSD, MTPAP, MYBBP1A, MYEF2, MYO18A, NAF1, NAP1L1, NAT10, NCBP2, NCBP3, NCOA5, NGDN, NGRN, NIFK, NIP7, NKRF, NOC2L, NOC3L, NOL10, NOLC1, NONO, NOP14, NOP16, NOP2, NOP56, NOP58, NOP9, NOVA1, NOVA2, NPM1, NPM3, NSA2, NSUN2, NTPCR, NUCLEOLIN, NUDT16L1, NUDT21, NUFIP2, NUP42, NXF1, OTUD4, PABPC1, PABPC4, PABPC4L, PABPN1, PARP1, PATL1, PCBP1, PCBP2, PCDHGA9, PDAP1, PEF1, PEG10, PES1, PFN1, PHF5A, PIN4, PNN, POLDIP3, POLR2B, POLRMT, POP7, PPAN, PPHLN1, PPIA, PPIB, PPIG, PPIL4, PPP1CC, PPP1R10, PRDX1, PRKDC, PRKRA, PRPF31, PRPF40A, PRPF8, PRR3, PRRC2A, PRRC2B, PRRC2C, PSIP1, PSPC1, PTBP1, PTBP2, PTBP3, PTCD1, PTCD3, PUF60, PUM1, PUM2, PUM3, PURA, PURB, PURG, PUS1, PUS7, QKI, R3HDM1, RACK1, RALY, RAMAC, RAN, RAVER1, RAVER2, RBBP6, RBFOX2, RBM10, RBM12B, RBM14, RBM15, RBM15B, RBM19, RBM22, RBM25, RBM27, RBM28, RBM3, RBM33, RBM34, RBM38, RBM39, RBM4, RBM45, RBM47, RBM4B, RBM5, RBM6, RBM7, RBM8A, RBMS1, RBMS2, RBMX, RC3H1, RCC1L, RCC2, REXO4, RNPS1, RPF2, RPL10A, RPL11, RPL12, RPL14, RPL15, RPL17, RPL18A, RPL21, RPL22, RPL23A, RPL24, RPL26, RPL27, RPL27A, RPL29, RPL3, RPL30, RPL35A, RPL36A, RPL37A, RPL4, RPL5, RPL7, RPL7A, RPL7L1, RPL8, RPLP0, RPS10, RPS13, RPS14, RPS15, RPS15A, RPS16, RPS17, RPS18, RPS19, RPS2, RPS20, RPS23, RPS24, RPS25, RPS26, RPS27, RPS27A, RPS28, RPS3, RPS3A, RPS4X, RPS5, RPS7, RPS8, RPSA, RPUSD3, RPUSD4, RRBP1, RRP1, RRP12, RRP1B, RRP36, RRP8, RRS1, RSL1D1, RTCB, SAFB, SAFB2, SAMD4B, SAP18, SARNP, SARS2, SART1, SCAF11, SCAF4, SERBP1, SF1, SF3A1, SF3A2, SF3A3, SF3B1, SF3B2, SF3B4, SF3B6, SFPQ, SLIRP, SLTM, SMC1A, SMG1, SND1, SNRNP200, SNRNP70, SNRPA, SNRPB, SNRPD1, SNRPD3, SNU13, SNW1, SON, SPEN, SPOUT1, SPTBN1, SRFBP1, SRP14, SRPK1, SRRM1, SRRM2, SRRT, SRSF1, SRSF10, SRSF11, SRSF12, SRSF2, SRSF3, SRSF4, SRSF5, SRSF6, SRSF7, SRSF9, SSB, SSBP1, SSRP1, STAU1, STAU2, STRAP, STRBP, SUB1, SUGP1, SUGP2, SUMO2, SUPT5H, SUPT6H, SURF6, SYF2, SYNCRIP, SYNE1, TAF15, TARDBP, TCERG1, TCOF1, TCP1, TDRD3, TFAM, TFB2M, THRAP3, TIA1, TIAL1, TNPO1, TNRC6A, TOP1, TOP2A, TOP3B, TRA2A, TRA2B, TRIM56, TRMT10C, TRUB2, TSLIG3A, TSLIG3B, TSNAX, TUT4, TUT7, U2AF1, U2AF2, U2SURP, UBAP2L, UBC, UBE2N, UNK, UPF1, UPF3B, URB1, USP10, UTP11, UTP14A, UTP15, UTP18, UTP3, VIRMA, WBP11, WDR33, WDR46, XPO5, XRCC5, XRCC6, XRN1, XRN2, YARS2, YBX1, YBX3, YLPM1, YTHDC1, YTHDC2, YTHDF1, YTHDF2, YTHDF3, ZC3H11A, ZC3H14, ZC3H4, ZC3H7A, ZC3H7B, ZC3HAV1, ZCCHC17, ZCCHC24, ZCCHC3, ZCRB1, ZFR, ZNF207, ZNF326, ZNF346, ZNF385A, ZNF638, ZNF768, ZNFX1, ZRANB2

Column: pbio.3001538.s001.xlsx-Figure_4a-Unnamed_2
Genes (985): AARS1, AATF, ABCF1, ABCF2, ABCF3, ABT1, ACAA2, ACIN1, ACTN1, ACTN4, ADAR, ADARB1, ADARB2, ADD1, ADK, AGO2, AGO3, AHNAK, AKAP1, AKAP8, ALDH18A1, ALDH6A1, ALYREF, ANKHD1, ANKRD17, ANP32B, ANXA1, ANXA11, ANXA2, APEH, APEX1, API5, APOBEC3C, AQR, ARCN1, ARHGEF1, ARL6IP4, ARPC1B, ASS1, ATP1A1, ATP5F1A, ATP5F1C, ATXN2, ATXN2L, BCCIP, BCLAF1, BICC1, BLVRB, BMS1, BOP1, BRD2, BRIX1, BST2, BTF3, BUD13, BYSL, BZW1, C11orf68, C12orf43, C1orf35, C1orf52, C4BPA, CACTIN, CALD1, CALR, CAND1, CANX, CAPRIN1, CASC3, CAST, CAVIN1, CCAR1, CCAR2, CCDC124, CCDC137, CCDC47, CCDC59, CCDC86, CCDC9, CCDC9B, CCNT1, CCT4, CCT6A, CDC40, CDC42EP4, CDK11A, CEBPZ, CELF1, CFAP65, CFL1, CHD2, CHD3, CHERP, CHLSN, CHMP5, CHTOP, CIRBP, CISD2, CKAP4, CLK3, CLNS1A, CLTC, CMSS1, CNBP, CNOT1, CNOT12, COA6, COL14A1, CORO1A, COX4I1, CPEB2, CPEB3, CPEB4, CPNE3, CPSF6, CPSF7, CRKL, CSDE1, CSRP1, CSTB, CSTF1, CSTF2, CTNNA1, CTNND1, CTTN, CWC15, DAP3, DARS1, DAZAP1, DBI, DBR1, DCAF13, DCD, DCN, DDX1, DDX10, DDX17, DDX18, DDX20, DDX21, DDX24, DDX27, DDX28, DDX3X, DDX41, DDX47, DDX49, DDX5, DDX50, DDX51, DDX52, DDX54, DDX55, DDX56, DDX6, DEK, DHX15, DHX16, DHX29, DHX30, DHX33, DHX36, DHX57, DHX8, DHX9, DIAPH1, DIMT1, DIS3, DKC1, DMGDH, DNAJC2, DNAJC21, DNTTIP2, DROSHA, DSP, DUSP11, DUT, DYNC1H1, DYNC1LI1, DZIP3, EBNA1BP2, EDF1, EEF1A1, EEF2, EFHD2, EFTUD2, EIF1AX, EIF2S1, EIF2S2, EIF3A, EIF3B, EIF3C, EIF3D, EIF3G, EIF3H, EIF3I, EIF3L, EIF4A1, EIF4A2, EIF4A3, EIF4B, EIF4G1, EIF4G3, EIF4H, EIF5B, ELAC2, ELAPOR1, ELAVL1, ELAVL2, EMG1, ENO1, ENO3, EPRS1, ERI3, ESF1, ESRP2, ETFB, EWSR1, EXOSC1, EXOSC10, EXOSC2, EXOSC9, EZR, FAM120A, FAM120C, FAM32A, FASN, FASTKD1, FASTKD2, FASTKD3, FASTKD4, FASTKD5, FBL, FCF1, FDPS, FIP1L1, FKBP3, FKBP4, FLNA, FLNB, FLYWCH2, FMR1, FNDC3A, FNDC3B, FRG1, FSAF1, FSCN1, FTSJ3, FUBP1, FUBP3, FUS, FXR1, FXR2, G3BP1, G3BP2, GADD45GIP1, GANAB, GAR1, GCN1, GDI2, GEMIN5, GFM1, GIGYF2, GLRX3, GMPR2, GNL2, GNL3, GNL3L, GOLGB1, GPATCH4, GRB2, GRN, GRSF1, GRWD1, GSPT1, GSPT2, GTF2E2, GTF2F1, GTF2I, GTPBP1, GTPBP10, GTPBP4, H1-0, H1-2, H1-5, H4C8, HADHB, HDGF, HDLBP, HEATR1, HELZ, HERC5, HLTF, HMGB1, HMGB2, HMGB3, HNRNPA0, HNRNPA1, HNRNPA2B1, HNRNPA3, HNRNPAB, HNRNPC, HNRNPD, HNRNPDL, HNRNPF, HNRNPH1, HNRNPH2, HNRNPH3, HNRNPK, HNRNPL, HNRNPLL, HNRNPM, HNRNPR, HNRNPU, HNRNPUL1, HNRNPUL2, HSP90AA1, HSP90AB1, HSP90B1, HSPA1B, HSPA5, HSPA8, HSPA9, HSPB1, HSPD1, HSPE1, HSPH1, HTATSF1, HUWE1, IDH2, IFI16, IFIT2, IGF2BP1, IGF2BP2, IGF2BP3, ILF2, ILF3, IMMT, IMP3, IMP4, IREB2, IRF2BP2, ISG20L2, ISY1, KHDRBS1, KHSRP, KIF1C, KMT2C, KNOP1, KRI1, KRT18, KTN1, LARP1, LARP4, LARP4B, LARP7, LAS1L, LGALS1, LGALS3, LIN7C, LLPH, LRP1, LRPPRC, LRRC59, LSM1, LSM2, LSM3, LSM4, LTA4H, LUC7L2, LUC7L3, LYAR, MAK16, MAP2, MAP4, MARCKS, MARF1, MARK2, MATR3, MAZ, MBNL1, MBNL2, MBNL3, MCTS1, MDH2, MECP2, MEPCE, METAP2, METTL16, MEX3B, MEX3C, MEX3D, MFAP1, MGST3, MIF, MKI67, MKRN1, MKRN2, MOV10, MPHOSPH10, MRM1, MRM3, MRPL1, MRPL11, MRPL13, MRPL14, MRPL15, MRPL19, MRPL2, MRPL22, MRPL27, MRPL28, MRPL3, MRPL32, MRPL33, MRPL37, MRPL39, MRPL4, MRPL41, MRPL42, MRPL43, MRPL57, MRPS11, MRPS15, MRPS23, MRPS24, MRPS25, MRPS28, MRPS30, MRPS31, MRPS5, MRPS7, MRTO4, MSI2, MSN, MTCL1, MTDH, MTHFSD, MTIF2, MTPAP, MTREX, MUSTN1, MYBBP1A, MYH9, MYLK, NAA15, NAA38, NAA50, NAP1L4, NAT10, NCBP1, NCBP2, NCBP3, NDUFV3, NELFE, NFX1, NFXL1, NGDN, NGRN, NHP2, NIFK, NIP7, NKRF, NLRP11, NMD3, NME1, NMT1, NOA1, NOC2L, NOC3L, NOC4L, NOL10, NOL11, NOL12, NOL6, NOL7, NOL8, NOLC1, NOM1, NONO, NOP14, NOP16, NOP2, NOP53, NOP56, NOP58, NOP9, NOSIP, NPM1, NPM3, NQO1, NSA2, NSRP1, NSUN2, NSUN5, NUCLEOLIN, NUDT16L1, NUDT21, NUFIP2, NUSAP1, NVL, NXF1, OASL, OLA1, P4HB, PA2G4, PABPC1, PABPC4, PABPN1, PAIP1, PARK7, PARN, PARP1, PARP12, PATL1, PCBP1, PCBP2, PCBP3, PCBP4, PCNP, PCSK9, PDAP1, PDCD11, PDCD4, PDCD6IP, PDIA3, PDIA4, PEBP1, PEG10, PES1, PFN1, PHAX, PHF5A, PHF6, PHGDH, PKM, PKN2, PLEC, PNN, PNPT1, POLDIP3, POLR1G, POLR2B, POLRMT, POP1, POU5F1, PPAN, PPHLN1, PPIA, PPIB, PPIE, PPIG, PPIL4, PPRC1, PRDX1, PRMT1, PRORP, PRP4K, PRPF3, PRPF31, PRPF38B, PRPF40A, PRPF6, PRPF8, PRR3, PRRC2B, PRRC2C, PSIP1, PSMC1, PSMD4, PSPC1, PTBP1, PTBP2, PTBP3, PTCD1, PTCD2, PTCD3, PTPN1, PTRH1, PUF60, PUM1, PUM2, PUM3, PURA, PURB, PUS1, PUS7, PWP2, PYM1, QKI, R3HDM1, R3HDM2, RACK1, RALY, RAN, RAVER1, RAVER2, RBBP4, RBBP7, RBFOX2, RBM10, RBM12, RBM12B, RBM14, RBM15, RBM15B, RBM19, RBM22, RBM25, RBM26, RBM27, RBM28, RBM3, RBM33, RBM34, RBM38, RBM39, RBM4, RBM42, RBM45, RBM47, RBM4B, RBM6, RBM7, RBMS1, RBMS2, RBMX, RBMX2, RBPMS, RC3H1, RC3H2, RCC1L, RCC2, RDX, RECQL, REPIN1, REXO4, RIDA, RNPS1, RP9, RPF1, RPF2, RPGR, RPL10, RPL10A, RPL11, RPL12, RPL13, RPL13A, RPL14, RPL15, RPL17, RPL18, RPL18A, RPL19, RPL21, RPL22, RPL22L1, RPL23, RPL23A, RPL24, RPL27, RPL27A, RPL28, RPL29, RPL3, RPL30, RPL31, RPL32, RPL35, RPL35A, RPL36, RPL38, RPL4, RPL5, RPL6, RPL7, RPL7A, RPL7L1, RPL8, RPL9, RPLP0, RPN1, RPP25, RPP30, RPS10, RPS11, RPS12, RPS14, RPS15, RPS15A, RPS16, RPS19, RPS19BP1, RPS2, RPS20, RPS21, RPS23, RPS24, RPS25, RPS26, RPS27A, RPS28, RPS3, RPS3A, RPS4X, RPS5, RPS6, RPS7, RPS8, RPSA, RPUSD2, RPUSD3, RPUSD4, RRBP1, RRP1, RRP12, RRP1B, RRP36, RRP7A, RRP8, RRP9, RRS1, RSL1D1, RSL24D1, RTCA, RTCB, RTF1, RTN4, RTRAF, S100A16, S100A4, SAFB, SAFB2, SAMD4A, SAMSN1, SARNP, SART1, SART3, SBDS, SCAF1, SCAF11, SCG3, SDHA, SEC23IP, SEC61A1, SEC61B, SEC63, SECISBP2, SECISBP2L, SERBP1, SERF2, SERPINH1, SF1, SF3A1, SF3A2, SF3A3, SF3B1, SF3B2, SF3B4, SFPQ, SLBP, SLC16A3, SLC25A5, SLC35G6, SLC3A2, SLIRP, SLTM, SMNDC1, SND1, SNIP1, SNRNP200, SNRNP40, SNRNP70, SNRPD1, SNRPD2, SNRPD3, SNRPG, SNTB2, SNU13, SON, SORBS1, SORBS2, SPATS2L, SPEN, SPOUT1, SPTAN1, SPTBN1, SREK1, SREK1IP1, SRFBP1, SRI, SRP14, SRP19, SRP54, SRP68, SRP72, SRPK2, SRPRA, SRRM1, SRRM2, SRRT, SRSF1, SRSF11, SRSF2, SRSF3, SRSF4, SRSF5, SRSF6, SRSF7, SRSF8, SRSF9, SSB, SSBP1, SSRP1, STAT3, STAU1, STAU2, STIP1, STRAP, STRBP, STXBP1, SUB1, SUCLG1, SUGP1, SUGP2, SUMO1, SUPT16H, SUPT5H, SUPT6H, SUPV3L1, SURF6, SYF2, SYNCRIP, TAF15, TAGLN, TAGLN2, TARDBP, TASOR, TBL2, TBL3, TCEA1, TCERG1, TCF20, TCOF1, TDRD3, TECR, TEFM, TENT4B, TENT5A, TES, TFAM, TFB1M, TFB2M, TFRC, THRAP3, THUMPD1, TIA1, TIAL1, TMEM214, TMEM263, TMPO, TMSB4X, TNPO1, TNRC6A, TNRC6B, TNS1, TOP1, TOP2A, TOP3B, TPD52L2, TPR, TPT1, TRA2A, TRA2B, TRAP1, TRIM25, TRIM56, TRIP6, TRMT1, TRMT10A, TRMT10C, TRMT1L, TRMT2A, TRMT6, TRNAU1AP, TRUB2, TSLIG3A, TSR1, TUFM, TUT4, TUT7, TWF2, TXLNG, TXN, TXNDC5, U2AF1, U2AF2, U2SURP, UBA1, UBAP2, UBAP2L, UBE2I, UBE2L3, UBFD1, UBQLN1, UCHL5, UNK, UPF1, UPF2, UPF3B, URB1, USO1, USP10, USP36, UTP14A, UTP15, UTP18, UTP20, UTP23, UTP25, UTP3, UTP4, VIRMA, WARS1, WDR3, WDR33, WDR43, WDR6, WDR74, WDR75, XIRP1, XPO5, XRCC5, XRCC6, XRN1, XRN2, YARS1, YARS2, YBX1, YBX3, YLPM1, YTHDC1, YTHDC2, YTHDF2, YTHDF3, YWHAE, YWHAG, YWHAZ, ZC3H10, ZC3H11A, ZC3H13, ZC3H14, ZC3H15, ZC3H18, ZC3H4, ZC3H7A, ZC3H7B, ZC3H8, ZC3HAV1, ZCCHC17, ZCCHC24, ZCCHC3, ZCCHC7, ZCCHC8, ZCCHC9, ZCRB1, ZFC3H1, ZFP36, ZFP36L1, ZFP36L2, ZFP91, ZFR, ZMAT3, ZNF106, ZNF142, ZNF326, ZNF593, ZNF598, ZNF622, ZNF638, ZNF706, ZNFX1, ZRANB2, ZYX

Column: pbio.3001538.s001.xlsx-Figure_4a-Unnamed_3
Genes (1137): AARS2, AATF, ABCE1, ABCF1, ABCF2, ABRACL, ABT1, ACAD9, ACADVL, ACIN1, ACO1, ACOT7, ACOT9, ACTN4, ADAM10, ADAR, ADNP, ADSL, AFDN, AGAP2, AHCTF1, AHCYL1, AHNAK, AKAP13, AKAP17A, AKAP8, AKAP8L, AKAP9, AKNA, ALDH18A1, ALDH6A1, ALKBH5, ALMS1, ALYREF, AMPD2, ANKHD1, ANKLE2, ANKRD17, ANKZF1, ANXA11, ANXA7, AP1B1, AP2A1, AP3M1, API5, APOA1, APOBEC3B, APOBEC3C, APOBEC3D, APOBEC3F, APOBEC3G, APOBR, APOL3, AQR, ARF4, ARHGEF2, ARID1A, ARID2, ARL8B, ARRB2, ARRDC1, ASCC2, ASCC3, ASNS, ATAD2, ATAD3A, ATM, ATP1A1, ATP5F1A, ATP5F1B, ATP5F1C, ATXN10, ATXN2, ATXN2L, AURKA, AURKB, BAZ2A, BHLHE40, BID, BLM, BMS1, BOD1L1, BOP1, BPNT1, BPTF, BRCA1, BRD3, BRIX1, BTF3, BUB3, BUD13, BYSL, BZW2, C9orf78, CAB39, CAD, CAMK4, CAND1, CAPRIN1, CARMIL2, CARS1, CASK, CASP3, CASP8AP2, CAST, CBL, CCAR1, CCDC124, CCDC6, CCDC61, CCDC88B, CCDC9, CCNK, CCNL1, CCNT1, CD247, CD27, CD2AP, CD4, CD5, CD59, CD7, CD99, CDC40, CDC5L, CDC73, CDK1, CDK2, CDK5, CDK5RAP2, CDK9, CDKN2AIP, CDV3, CEBPZ, CELF1, CELF2, CENPB, CENPC, CENPF, CEP120, CEP128, CEP131, CEP135, CEP152, CEP170, CEP192, CEP250, CEP290, CEP350, CEP55, CEP57, CEP63, CEP72, CEP85L, CEP97, CHCHD3, CHD2, CHD4, CHORDC1, CIP2A, CIRBP, CIT, CIZ1, CKAP2L, CKAP4, CKAP5, CLASP1, CLINT1, CLIP1, CLK3, CLUH, CMTR1, CNOT1, CNOT10, CNOT2, CNOT3, CNOT9, CNTRL, CNTROB, COIL, COPA, COPS5, CPPED1, CPSF6, CPSF7, CREBBP, CSDE1, CSE1L, CSNK1D, CSNK1G1, CSTF1, CSTF2T, CTNNBL1, CTPS1, CUL1, CUL2, CUL3, CUL4B, CWC25, CWF19L2, CYBB, CYFIP2, CYRIB, DAP, DARS2, DAXX, DAZAP1, DCAF13, DCP1A, DCP1B, DCP2, DCTN2, DCTPP1, DDB1, DDX17, DDX18, DDX20, DDX21, DDX24, DDX27, DDX31, DDX3X, DDX3Y, DDX41, DDX42, DDX47, DDX5, DDX50, DDX52, DDX54, DDX56, DDX6, DDX60, DENND1C, DENND2D, DENR, DGCR8, DHX15, DHX16, DHX29, DHX30, DHX36, DHX57, DHX8, DHX9, DIDO1, DKC1, DLAT, DNAJC17, DNAJC2, DNAJC8, DNAJC9, DNMT1, DNPEP, DNTTIP2, DOCK10, DOCK11, DOCK2, DOCK8, DOCK9, DPP9, DRG1, DROSHA, DSN1, DTX3L, DUS3L, DUSP11, DUSP23, DUT, DYNC1H1, DYRK1A, EBNA1BP2, ECPAS, EDC3, EDC4, EDF1, EEF1B2, EEF2, EFTUD2, EGLN1, EHBP1L1, EIF2A, EIF2D, EIF3A, EIF3G, EIF3J, EIF3L, EIF4B, EIF4ENIF1, EIF4G1, EIF4G2, EIF4G3, ELAC2, ELAVL1, ELL, ELOA, EMG1, EML4, EPB41, EPB41L2, EPS15, ERAP2, ERP29, ETF1, ETS1, ETV6, EWSR1, EXOC2, EXOSC10, EZR, FAM111A, FAM120A, FAM120B, FAM50A, FARSA, FARSB, FASN, FASTKD4, FBL, FCHO1, FDXR, FHIP2A, FKBP15, FKBP8, FLAD1, FLII, FLOT2, FMR1, FNBP4, FOXP3, FRG1, FRYL, FSCN1, FTL, FTO, FTSJ3, FUBP1, FUBP3, FUS, FXR1, FXR2, G3BP1, G3BP2, GAK, GALM, GAPVD1, GAR1, GATAD2B, GBE1, GBF1, GCC2, GCN1, GDI2, GEMIN2, GEMIN4, GEMIN5, GFM1, GGA3, GIGYF2, GIMAP8, GIT1, GLG1, GMIP, GNA15, GNL1, GNL3, GNL3L, GOLGB1, GOLPH3, GPATCH1, GPATCH4, GPD2, GPI, GPRIN3, GRK6, GRSF1, GRWD1, GTF3C1, GTF3C5, GTPBP4, GYS1, H1-10, H1-2, H1-5, H2BC15, H3-7, H3C15, H4C1, HADH, HARS1, HAT1, HAUS3, HAUS4, HAUS6, HAUS8, HBS1L, HDAC3, HDGF, HDLBP, HELZ, HERC4, HERC5, HEXIM1, HFE, HIBCH, HIC1, HK1, HK2, HK3, HLA-A, HLA-B, HLA-DRB1, HLA-DRB3, HLA-E, HMMR, HNRNPA0, HNRNPA2B1, HNRNPA3, HNRNPAB, HNRNPC, HNRNPD, HNRNPDL, HNRNPF, HNRNPH1, HNRNPH2, HNRNPH3, HNRNPK, HNRNPL, HNRNPLL, HNRNPR, HNRNPU, HNRNPUL1, HPF1, HPRT1, HSD17B4, HSPBP1, HSPD1, HTATIP2, HUWE1, IARS1, IARS2, ICE1, IGF2R, IK, ILF2, ILF3, IMP3, INF2, INTS3, IPO5, IPO7, IQSEC1, IRF2BP2, IRF4, ITSN2, JAK1, JAK3, JUNB, KDM1A, KDM3A, KDM3B, KHDRBS1, KHNYN, KHSRP, KIF15, KIF22, KIF23, KIF2A, KIF2C, KIF4A, KIFC1, KIN, KPNA1, KPNA2, KPNA3, KRI1, KRR1, KTN1, LANCL2, LARP1, LARP4, LARP4B, LARP7, LAS1L, LCP1, LDHA, LDHB, LENG8, LGALS3, LGALS8, LGALS9, LIG1, LIG3, LIME1, LMAN1, LONP1, LRBA, LRCH3, LRPPRC, LRRC47, LRRFIP1, LSG1, LSM14A, LSM14B, LSM2, LSM8, LUZP1, LY75, LYAR, MACF1, MANF, MAP2K1, MAP2K3, MAP4, MAP4K1, MAP7D1, MAP7D3, MARCKSL1, MARF1, MATR3, MAU2, MBNL1, MCM3AP, MCM5, MCMBP, MCTS1, MDC1, MDN1, ME2, MEPCE, METTL13, METTL16, MFAP1, MICAL1, MKI67, MLH1, MMS19, MOB3A, MORC3, MOV10, MPG, MPHOSPH10, MPP1, MPRIP, MRC1, MRPL1, MRPL13, MRPL19, MRPL28, MRPL3, MRPL37, MRPL38, MRPL42, MRPL43, MRPL45, MRPL46, MRPS23, MRPS27, MSH6, MSI2, MSL1, MSN, MTDH, MTHFD1, MTHFD2, MTREX, MVP, MX2, MYBBP1A, MYCBP2, MYEF2, MYO18A, MYO1G, MYOF, N4BP2, NAA15, NACA, NACC1, NARS1, NAT10, NBEAL2, NCAPD2, NCAPH, NCBP1, NCKAP1L, NCOA5, NCOR1, NCOR2, NDE1, NDUFS1, NEDD1, NELFB, NEMF, NFKB2, NGDN, NHP2, NIFK, NIN, NIPBL, NKRF, NMT1, NMT2, NOB1, NOC2L, NOC4L, NOL10, NOL11, NOL6, NOL8, NOL9, NOP16, NOP2, NOP56, NOP58, NOP9, NPAT, NPEPPS, NRDC, NSD2, NSUN5, NUDC, NUDCD1, NUDT16L1, NUDT21, NUFIP2, NUP107, NUP133, NUP153, NUP155, NUP160, NUP205, NUP214, NUP50, NUP85, NUP93, NUP98, NVL, NXF1, OAS2, OAS3, OASL, OBI1, ODF2, OFD1, OGDH, OSBPL8, OTUD4, PA2G4, PABPC4, PAG1, PAICS, PAPOLA, PARN, PARP1, PARP14, PARP4, PARP9, PATL1, PBRM1, PCBP1, PCBP2, PCF11, PCID2, PCIF1, PCM1, PCNT, PDAP1, PDCD11, PDE12, PDIA4, PDIA5, PDIA6, PDS5A, PDS5B, PEF1, PELO, PES1, PFAS, PFKL, PGAM5, PGM2, PHF3, PHF6, PHF8, PHGDH, PHRF1, PIBF1, PIK3CD, PINX1, PITRM1, PLAA, PLCG1, PLCL2, PLEKHA2, PLPBP, PML, PNO1, POC1B, POC5, POGZ, POLD1, POLDIP3, POLR2A, POLR2B, POM121, POP1, PPIE, PPME1, PPP1R10, PPP1R16B, PPP2R5D, PPP6R3, PRDX3, PRDX4, PREX1, PRKAA1, PRKACB, PRKCA, PRKDC, PRMT5, PRPF6, PRPF8, PRRC2A, PRRC2C, PSD4, PSIP1, PSMD3, PSMD6, PSMD9, PSPC1, PTBP1, PTBP3, PTCD3, PUF60, PUM1, PUM2, PUM3, PURA, PURB, PUS1, PUS7, PWP2, RAB11B, RAB11FIP1, RAB3GAP2, RAD54L2, RALY, RAMAC, RANBP2, RANBP3, RAP1GDS1, RARS1, RASA2, RASA3, RASAL3, RAVER1, RBM10, RBM12B, RBM14, RBM15, RBM15B, RBM19, RBM22, RBM26, RBM27, RBM28, RBM3, RBM33, RBM39, RBM4, RBM42, RBM45, RBM47, RBM6, RBM7, RBMS1, RBMX, RBMXL1, RBPJ, RC3H1, RCOR1, RCSD1, RDX, REXO4, RFC1, RFC3, RFTN1, RIC8A, RIF1, RIGI, RIOK3, RIOX2, RNF213, RNF214, RNGTT, RNMT, RNPC3, RO60, RP2, RPL10A, RPL13, RPL13A, RPL18A, RPL19, RPL21, RPL22, RPL22L1, RPL23A, RPL24, RPL26, RPL27, RPL27A, RPL29, RPL30, RPL31, RPL32, RPL34, RPL36AL, RPL37A, RPL4, RPL5, RPL6, RPL7, RPL8, RPLP2, RPN1, RPRD2, RPS10, RPS11, RPS13, RPS15, RPS18, RPS19, RPS2, RPS24, RPS25, RPS3A, RPS6, RPS7, RPS9, RRM1, RRP15, RRP1B, RRP7A, RRP8, RSBN1, RSBN1L, RSL1D1, SAFB, SAFB2, SARNP, SART1, SATB1, SBF1, SCAF1, SCAF11, SCAF4, SCAF8, SCRIB, SCYL1, SEC16A, SEC23B, SEC24A, SEC24B, SEC24C, SENP1, SERBP1, SETD2, SETD3, SETX, SF1, SF3A1, SF3A2, SF3B1, SF3B2, SF3B4, SFPQ, SFSWAP, SHFL, SHKBP1, SHMT2, SIGIRR, SIN3A, SKIC3, SLBP, SLC25A5, SLC2A1, SLC4A1AP, SLFN11, SLFN5, SLIRP, SLK, SLTM, SMAP1, SMARCA2, SMARCA5, SMARCC1, SMC2, SMC4, SMN1, SMNDC1, SNAP23, SND1, SNRNP200, SNRNP70, SNRPA, SNRPB2, SNRPC, SNRPD1, SNW1, SNX20, SP100, SP110, SP140, SPAG5, SPATS2L, SPCS2, SPEN, SPICE1, SPOUT1, SPTAN1, SPTBN1, SPTY2D1, SQSTM1, SRP9, SRPK1, SRPK2, SRPRA, SRRM1, SRSF1, SRSF3, SRSF9, SSB, SSR1, STAG2, STAT1, STAT3, STAT4, STAT5A, STAT5B, STAU1, STAU2, STIM1, STING1, STMN1, STRBP, STRN4, STX7, STXBP2, STXBP3, SUGP1, SUGP2, SUMO1, SUN2, SUPT5H, SUPT6H, SUPV3L1, SUZ12, SYMPK, SYNCRIP, SYNE1, SYNE2, SYNE3, TACC1, TACC3, TAF15, TARDBP, TARS1, TASOR, TASOR2, TBC1D10A, TBC1D31, TBK1, TBL2, TBL3, TCAF2, TCF20, TDP1, TDRD3, TENT2, TERF2, TFIP11, TFRC, THAP11, THEMIS, THUMPD1, TIA1, TIAL1, TIMM44, TK1, TMSB4X, TMX4, TNFAIP3, TNFRSF1B, TNIP1, TNPO1, TNPO2, TNPO3, TNRC6A, TNRC6B, TOE1, TOLLIP, TOP2A, TOP2B, TOP3A, TOP3B, TOPBP1, TOR4A, TP53BP1, TPR, TPX2, TRAF1, TRAF2, TRAFD1, TRAP1, TRAT1, TRIM22, TRIM25, TRIM33, TRIM56, TRIP12, TRMT10C, TRMT112, TRMT1L, TRMT2A, TRNAU1AP, TSLIG3A, TSR1, TUBA1C, TUBGCP3, TUT1, TUT7, TXLNA, TYK2, TYMP, TYMS, U2AF2, UBA3, UBA7, UBAP2, UBAP2L, UBASH3A, UBLCP1, UBR4, UBR5, UBR7, UFL1, UHRF1, UNC45A, UNK, UPF1, UPF2, UPF3B, USP10, USP15, USP16, USP24, USP28, USP39, USP48, USP9X, UTP11, UTP14A, UTP15, UTP18, UTP3, UTP6, UTRN, VAC14, VAPB, VAV1, VBP1, VCL, VDAC1, VIRMA, VLDLR, VPS16, VPS18, VPS26B, VPS35, VPS39, VRK3, WAC, WAPL, WBP2, WDHD1, WDR11, WDR26, WDR3, WDR33, WDR48, WDR75, WIPF1, WNK1, WRNIP1, WTAP, XAB2, XPC, XPO1, XPO4, XPO5, XPO7, XPOT, XRN1, XRN2, YBX1, YBX3, YLPM1, YTHDC2, YTHDF2, YTHDF3, ZC3H11A, ZC3H12D, ZC3H14, ZC3H15, ZC3H4, ZC3H7A, ZC3H7B, ZC3HAV1, ZCCHC3, ZCCHC8, ZCRB1, ZFP36L2, ZFR, ZGPAT, ZHX2, ZMYM3, ZMYND11, ZNF106, ZNF207, ZNF292, ZNF318, ZNF326, ZNF451, ZNF598, ZNF622, ZNF638

Column: pbio.3001538.s013.xlsx-DE_miR-150_refined-Unnamed_1; pbio.3001538.s013.xlsx-DE_miR-150_refined-Unnamed_9
Caption: **S2**  Results of the pull-down and sequencing experiments for miR-150.(XLSX)  Click here for additional data file
Genes (29): APC, CHD2, EIF5, FAM76B, FERRY3, FOS, HNRNPAB, IFIT2, IRAK2, MPHOSPH6, MPZL3, MRPS25, MTRF1L, MYB, N4BP2L2, NDUFS3, NDUFV1, PDAP1, PIGV, PIK3R1, RAD51AP1, RMND1, SLC25A44, SMAD7, SSH2, TMEM245, TRAPPC13, VDAC2, VPS36
